Paper: PMC4787795
Gene lists read by software from the paper's tables and supplementary files (Rummagene). Names were converted to human gene symbols, whatever the organism studied; row order is not kept.

Column: supp_gkv853_nar-01519-n-2015-File009.xlsx-COAD_1-ceRNA2
Caption: SUPPLEMENTARY DATA
Genes (42): ACSL4, ACTL6A, ADAM9, AKAP5, API5, ASF1A, BIRC6, BMPR2, BNIP3L, CNOT7, CUL3, CXCL6, DDX3X, DEK, E2F7, EPC2, ERBIN, ERCC4, FANCM, GMFB, HBS1L, HIF1A, KAT2B, MAP3K7, MAPK6, MDM4, NR4A2, PHIP, PKN2, PNN, PPP2R2A, PPP2R5E, PRKACB, QKI, RAD23B, RAP1A, RASA1, RB1CC1, SUZ12, TP53INP1, USP28, USP33

Column: supp_gkv853_nar-01519-n-2015-File009.xlsx-HNSC_1-ceRNA2
Caption: SUPPLEMENTARY DATA
Genes (27): AGGF1, AKAP5, BCL2L11, BCL6, BMPR2, DPYSL2, EDNRB, EMSY, EPC2, ERBIN, FCMR, IL6ST, IRF1, ITPR1, MAP3K1, MDM4, MECP2, NR2F2, NR3C2, PARP1, PARPBP, PDE5A, PHIP, SOX4, SUZ12, TP53INP1, ZDHHC17

Column: supp_gkv853_nar-01519-n-2015-File009.xlsx-LAML_1-ceRNA2
Caption: SUPPLEMENTARY DATA
Genes (23): ASF1A, BIRC6, CNOT7, EPC2, FANCM, HBS1L, MAP3K7, MDM4, PHIP, PKN2, PNN, PPP2R5E, RAD51B, RAPGEF2, RASA1, RB1CC1, SOCS5, SOS1, SUZ12, TP53INP1, TSC22D1, ZDHHC17, ZRANB1

Column: supp_gkv853_nar-01519-n-2015-File009.xlsx-LUAD_1-ceRNA2
Caption: SUPPLEMENTARY DATA
Genes (29): ARHGEF7, BIRC6, BMPR2, CAPRIN2, CEP164, DDX3X, EMSY, EPC2, ERCC4, HIPK3, IL6ST, MAP3K1, MDM4, MECP2, MPDZ, NF1, PARP1, PDE3B, PHIP, PPARA, RAPGEF2, RASA1, RPS6KA3, SOS1, SUZ12, TAOK1, USP47, ZDHHC17, ZFYVE16

Column: supp_gkv853_nar-01519-n-2015-File009.xlsx-OV_1-ceRNA2
Caption: SUPPLEMENTARY DATA
Genes (36): ACSL4, ACVR1, ADAM9, ASPH, CD48, CNOT6L, CREM, DDX3X, ELK3, EMB, HHEX, HIF1A, IL7, ITPR1, MAPK6, PDCD10, PPP3CB, PTEN, PTHLH, QKI, RAP1A, RAPGEF2, RARB, RASA1, RTN4, RUNX2, SMAD4, SOCS5, SOCS6, TGFBR2, UBE2B, UBE2D1, USP33, ZEB1, ZFAND6, ZFYVE16

Column: supp_gkv853_nar-01519-n-2015-File009.xlsx-STAD-ceRNA2
Caption: SUPPLEMENTARY DATA
Genes (12): PCDHA1, PCDHA10, PCDHA11, PCDHA2, PCDHA3, PCDHA4, PCDHA5, PCDHA6, PCDHA7, PCDHA8, PCDHAC1, PCDHAC2

Column: supp_gkv853_nar-01519-n-2015-File009.xlsx-THCA_2-ceRNA2
Caption: SUPPLEMENTARY DATA
Genes (46): ACSL4, ACTL6A, ACVR1, ADAM9, BCL6, BIRC6, BMPR2, CUL3, DCUN1D3, DDX3X, DEK, ELK3, EMSY, EPC2, EPHA4, FANCM, GMFB, HAS2, HBS1L, HIF1A, HIPK3, HMGA2, IL6ST, INO80D, ITGB8, KAT2B, MAP3K1, MAPK6, NABP1, NACC2, PCDHAC1, PHIP, PKN2, PPP2R2A, RAD23B, RAPGEF2, RASA1, RB1CC1, RPS6KA3, SRPK2, SSX2IP, SUZ12, TAOK3, TEX2, USP28, USP33

Column: supp_gkv853_nar-01519-n-2015-File010.xlsx-Sheet1-ceRNA2
Caption: SUPPLEMENTARY DATA
Genes (281): ACSL4, ADAM19, AFF1, AFF4, AGFG1, ANGEL2, ANKIB1, AP4E1, APPL1, ARL4A, ATG2B, ATMIN, ATP11C, ATP8B1, ATXN1, ATXN7, ATXN7L1, AZIN1, B4GALT6, BAZ2B, BBX, BCL11A, BHLHE40, BRWD1, BTF3, BTG1, BTG3, C21orf91, C5orf15, CAMSAP2, CAND1, CAPRIN1, CAPZA2, CAST, CCDC6, CCNT2, CCSER2, CD69, CDC37L1, CELF2, CENPQ, CEP120, CFL2, CHD1, CHIC1, CISD1, CKAP2, CNIH1, CNOT4, CNOT6L, CNOT7, CNTNAP3, COPS2, COQ10B, COX7A2L, CPEB2, CPOX, CREBBP, CRY1, CYLD, DARS1, DCP2, DCTN6, DEK, DENND5B, DIP2C, DLC1, DMXL1, DOCK10, DOCK4, DOCK7, DORIP1, DPY19L1, DPY30, DYRK2, EIF4G2, ELK3, EMSY, EMX2, EPB41L3, EPC2, ETV1, F3, FAM13B, FAM43A, FBXO11, FBXO48, FBXW11, FBXW7, FERMT2, FMR1, FUNDC1, FXR1, G3BP2, GABPB1, GBP1, GMFB, GNAI1, GPCPD1, HBS1L, HEG1, HERC4, HIVEP2, HOXD1, IKBIP, IPO8, IQGAP2, ITPRID2, JARID2, JMY, KBTBD8, KLF3, KLF6, KLHL28, KMT2C, LCOR, LGALSL, LRCH1, LRCH2, LRRC8D, LTV1, MAFB, MAP3K12, MAP3K13, MAP4K4, MAPK6, MARK1, MATN3, MATR3, MBD4, MCC, METAP1, METAP2, MEX3B, MFSD6, MIER1, MIER3, MLLT10, MPHOSPH9, MPP7, MTBP, MTMR1, MTPAP, MYNN, MZT1, N4BP2, NCKAP1, NCOA1, NDUFB5, NFIB, NMI, NPAT, NR3C2, NUCKS1, NUDT12, NUS1, OTUD4, PAFAH1B2, PAN3, PANK3, PCDHA4, PCDHA6, PCDHAC2, PCGF6, PCMTD1, PDK1, PDS5B, PHF3, PHTF2, PLAA, PLEKHA5, PLS1, PNRC1, PPP1R12A, PPP3CB, PPP3R1, PRICKLE2, PRKAG2, PRNP, PRR14L, PUM1, PWWP2A, PXYLP1, QKI, QSER1, RAB11A, RAB12, RAB18, RAB5A, RAD21, RANBP6, RAP1A, RAPGEF4, RBBP6, RBM26, RCOR1, RELL1, RFX7, RHOT1, RNF145, RNF19A, RNF38, RORA, RP2, RPGR, RPRD2, RUFY2, S1PR1, SAMD8, SAMTOR, SATB1, SCAMP1, SEC23A, SH3PXD2A, SHOC2, SHTN1, SKIL, SLC25A36, SLC9A2, SLMAP, SMAD7, SOCS5, SOCS6, SPTBN1, ST8SIA4, STAG1, STAG2, STIM2, STX12, STXBP5, SUCLA2, SUZ12, SYBU, SYNCRIP, SYNM, TAB2, TCF4, TENT2, TGFB2, TGFBR2, TIA1, TIPIN, TMCC1, TMEM50B, TMEM64, TNPO1, TNRC6B, TOM1L1, TRAK2, TRAM1, TSHZ1, TSPAN12, TWF1, UBE2A, UBE2D1, UBQLN2, UBR3, USP28, USP33, USP47, USP48, WDFY3, WDR20, WDR33, WNK1, XIAP, YTHDF2, YTHDF3, ZBTB18, ZC3H12C, ZCCHC2, ZEB2, ZFAND6, ZFHX3, ZNF148, ZNF292, ZNF326, ZNF521, ZNF567, ZNF680, ZNF711
